Source: Rummagene, which extracts columns of genes from supplementary tables. Genes are given as human symbols even where the study used another organism, and not in the table's order.

Genes (20): PAPSS2, FGF4, SAV1, ROR1, CDKN2A, TRIM45, ATAD1, LTO1, VTCN1, MYEOV, TUSC1, FGF19, TPCN2, PHF3, ANO1, CCND1, ELAVL2, TTF2, PTEN, BCL2L14
Column: v1.xml-Table_2-Gene_no

Paper: PMC3624083
